Paper: PMC8138064
Gene lists read by software from the paper's tables and supplementary files (Rummagene). Names were converted to human gene symbols, whatever the organism studied; row order is not kept.

Column: Table_1.docx-0-Transcript_ID
Caption: The transcript abundance of stemness genes described in CC studies ( **Supplementary Table 1**)  Click here for additional data file
Genes (51): REXO1, TBP, ACTB, TP53, ABCC1, PIWIL1, BCL2, KRT19, PTEN, NFE2L2, POU5F1, ALDH1A1, NOTCH2, APH1B, B2M, NOTCH3, GAPDH, KLF4, TRIP4, JUN, ABCG2, TLR4, MTDH, SPP1, JAK2, PKM, CD44, FBP1, TUG1, KRT17, TFRC, CDKN2A, TBX3, STAT3, NANOG, FEZ1, ACTN4, OSMR, PROM1, RIF1, SOX2, LGR5, PTGES2, NR0B1, NOTCH1, NOTCH4, SHH, NECTIN4, HPRT1, ITGA6, ABCB1

Column: Table_1.docx-0-Gene
Caption: The transcript abundance of stemness genes described in CC studies ( **Supplementary Table 1**)  Click here for additional data file
Genes (46): NOTCH1, FEZ1, TRIP4, PROM1, ACTN4, ABCG2, SHH, JAK2, GAPDH, RIF1, REXO1, JUN, PIWIL1, BCL2, PKM, TBX3, B2M, TBP, NOTCH4, MTDH, NOTCH3, APH1B, PTEN, TLR4, ITGA6, SOX2, FBP1, SPP1, KLF4, OSMR, LGR5, TUG1, PTGES2, NOTCH2, STAT3, ACTB, NECTIN4, KRT19, KRT17, CD44, ABCC1, TP53, ABCB1, NANOG, ALDH1A1, HPRT1

Column: Table_1.docx-4-Target_Gene_Symbol
Caption: The transcript abundance of stemness genes described in CC studies ( **Supplementary Table 1**)  Click here for additional data file
Genes (16): EFHD2, RPS8, ZFP36L1, SAP30L, CALM1, YIF1A, EZR, HEBP2, MRPL44, HSP90AA1, CHIC2, SEC62, C1GALT1C1, PSMB1, CCDC25, YWHAE

Column: Table_1.docx-5-Transcript_ID; Table_1.docx-5-Gene
Caption: The transcript abundance of stemness genes described in CC studies ( **Supplementary Table 1**)  Click here for additional data file
Genes (12): ZNF543, CCDC59, SNX2, ILF2, MGME1, SNRPD3, PLEKHM2, COPZ1, DNAJB11, FBXO34, HNRNPA0, GFAP
